Paper: PMC12796165
Gene lists read by software from the paper's tables and supplementary files (Rummagene). Names were converted to human gene symbols, whatever the organism studied; row order is not kept.

Column: 41698_2025_1205_MOESM1_ESM.pdf-8-Unnamed_0
Genes (6): CRY1, NR1D1, CRY2, NR1D2, PER2, BMAL1
